Paper: PMC12168302
Source: Rummagene, which extracts columns of genes from supplementary tables. Genes are given as human symbols even where the study used another organism, and not in the table's order.

Column: 10020_2025_1252_MOESM7_ESM.docx-0-Gene
Genes (14): ALDOC, ATP6V1G2, BNIP3L, CADM2, CTNND2, DNM3, GAPDH, HILPDA, MAP1A, PFKFB4, PGK1, SYT11, VKORC1, WDR54
